Gene lists read by software from the paper's tables and supplementary files (Rummagene). Names were converted to human gene symbols, whatever the organism studied; row order is not kept.

Genes (619): EPHB3 NOX4 BMP4 LGR5 VIP ACTA2 SCG2 IKBKG MTMR7 ASB2 HES6 CLEC16A DCBLD2 DAPK2 CCL2 PSPC1 AKR1C4 EEF1A2 SFRP2 CT45A1 ACVR2A PAOX RAB3B CCNB3 XCR1 YTHDC2 POMT1 SOX17 CCL20 GADD45B PHYHIPL PLCG2 FABP4 IRF1 BCCIP GPX2 ART5 ANKRD16 SMC1B JUP EPHA8 SLC4A2 MEST JUNB GNAI3 TERF2IP PDE1B IL7 BLMH CAPRIN2 PRELID2 FSCN1 GPX3 FASLG MAGEE1 GAST NHLRC3 SGPP2 BNIP3L ALOX12B RLN3 FOXM1 PTGDR2 SLC4A4 OLFM4 INHBB CCL21 TRIOBP PLIN4 UCN3 CERS6 SORCS2 CAPN2 ELL PGPEP1L PKM STC2 WNT5A DNAJB1 THBS1 DKK3 SERPINA1 INPP4B PGM2 PHAX IL27 SNCB GPD1 DMBT1 ELL3 PLOD2 ULBP2 NOS2 FLOT1 ZBTB44 CCL3 CYB5R3 NOX1 PRR14L NVL ACOT8 MAL PLP1 CXCL11 ZFPM2 PPP1R15A POLG VGF ZDHHC21 ATG13 STC1 TMCO6 SLC6A1 FOXD4 CCL28 PLCE1 LCA5 FN1 GNPDA1 JDP2 DOCK2 ABCD4 GABRA4 GLDN SCD GLP2R JAG2 FASN IZUMO2 SCGB2A1 HOXC6 MAPKAPK3 VAMP7 TPM1 SMIM31 PROK1 KIF26B SMAD4 DUSP18 UGT2A3 NHP2 KRT85 UCN PCSK5 ERO1A HCFC1R1 WNT11 NPFF PABPC1L SIRT1 GSTM5 USP14 SEMA3A CD2 IL20RB TM4SF4 SEMA3D KLC4 CXCL5 MMP12 HSPB1 RPP14 LYN KIF13B CHDH MSLN MAP4K4 S100A4 TM4SF1 CYP2S1 MRPL35 CTSD AGAP2 CAV2 PEX14 DDTL MCHR2 ITGA3 CD22 UTS2 MMP9 MC1R XDH KYAT1 TIMP1 CXCL1 LARS2 GPD1L LRRC8A SKAP1 CMPK2 SPAG4 FGF2 SEMA3F GCNT2 ADNP2 TG AP5B1 PLK1 BCAT1 ORM1 ADGRL4 LEF1 GJA1 ACSL5 PAEP PAX5 RNASE7 LTB4R SLC1A5 NRG1 F2RL1 CCL4 OSBPL9 DUOX1 IL1A NTF4 CR2 NCOA7 PIGR CD19 NGFR NOVA1 MPO DRD4 OSBPL3 CLCA1 RAET1E IL1R2 MID1 RBCK1 DNAJB9 SEZ6L2 LRP2 ENPP2 CDC25A RPL3L MDM2 DGKB TNFRSF11A CISH DACT1 AMACR RPS25 HMGCS2 CCNB1 NAF1 CD177 BRCA1 MLH1 HSP90B1 RETNLB ESM1 TMEM270 UBAP2 OGDHL TMPRSS2 PTGES3 MAT1A LRRC59 IL15 RPS6KA1 BATF TAGLN GAS6 NPR2 MFN2 PTGDS MPHOSPH6 CD1B IGFBP2 RORC UVRAG CCL22 ECM1 RNF113A ZC3HAV1L FSTL1 CAV1 SLC10A2 ACTR3B PDE6B HEYL PTRH1 PTPN14 SIGLEC7 CCL18 C5AR1 PHF20L1 ENDOU KCNE4 CASP1 BLACAT1 CXCL12 SLC2A3 SH3BP2 ISY1 CLPSL1 ALDOB SOWAHA PNPLA4 GPRC5B GABRA3 COL3A1 CPT1C TRAF3 DPP7 GSR HS2ST1 NFE2L3 RHOC FGF11 CBLN2 PFDN6 AK2 PABPC3 CDKN2A ACADL FTCD CXCL10 AGMAT S100A3 CXCL13 ZC3H12C DACT3 PLAU CCNG1 FGFR4 AXIN2 CCNE1 ALPP LUZP4 NLGN3 GABRR2 POU4F1 TNFAIP8 CELF4 PLOD3 TP63 POLE ZNF426 TGFBR2 CRLF1 PPIP5K2 CPXCR1 CTNNB1 PDC PIK3CA HSPA8 SHC1 AOC2 P4HA1 RASGRP2 EGFR APC IGFBP3 DENND6B SPIB NUP62 ACTG1 CASP6 DLC1 S100A10 SLC27A3 NOPCHAP1 PCOLCE2 CDC20 CDC25C PEA15 ADA CCL8 FBP1 SPHK1 LIF SLCO4C1 HDC CXCL3 HAX1 FLNA PTH1R LAMC2 ADCY5 PLXNB3 DUSP21 AOC1 TUBB2B BEX4 EPHB2 KRAS PODXL ACSL1 LCN1 DST CYP24A1 ZBTB34 ABCA1 TFAP2C TENT5C RBP1 GSTM2 YWHAB QRFP GZMB NEK4 CPA3 ACOX1 UGT2B17 MSH6 MAPK9 SPG7 DDIT4 CAPN10 RHNO1 HAMP FAM117B COL1A2 GTF2A2 LAMP5 GJB6 PMCH COX17 LPCAT1 ALCAM NR3C2 VEGFA CCAR2 LEMD1 SRC KLK10 KICS2 LDB3 LIMK1 MIPEP AGPAT1 ULK1 ACOT11 PTPN3 GPC1 LIPG BMP5 CIMIP2A AVPR1B ANGPTL5 OAS1 AMH IL23A DTX3L PMM2 CLU VTN FCER2 PSMD3 PLA2G4D RRP1B TTC22 CD36 GSPT1 RPN2 SFTA2 DUOX2 NAT2 PPARGC1A CCL19 DKK1 ALOX15B EREG CDKN2B PAFAH1B3 FLT3 ENO3 TNS1 PNLDC1 THBS2 OXTR PTPRB CUBN FKBP1B MBTD1 FDFT1 POSTN ATG16L2 PNPO CD109 NT5E SCTR DDX52 FGF18 SLIT2 ABCC4 PSME1 HDLBP LAMA2 IGF2BP3 OBSL1 ORAI3 LECT2 NUP50 VIM NGF ATAD2 SHOC2 SPOCK1 SEPHS1 CRP SFRP1 WWTR1 ACAA2 TNFRSF19 SFRP4 CYP2D6 CSGALNACT2 MTUS1 LEP SRD5A3 PRKDC CDH6 ITPRIP S100Z PTRH2 SDCBP BID ENPEP NOTCH2 GFRA4 INSIG2 SAV1 TDRD7 MAGEA1 MPC1 EIF4A2 EFEMP1 ADIPOQ MRPL52 FRMD6 SYP ALKBH5 IL36R CSNK1A1 S100A2 STMN1 PRPH ATG5 CTSL NFATC1 MSH2 GDF15 METTL2B MCMBP DNAI4 MRPS18C SIX4 INHBA ITGA5 NDRG1 DPYSL3 CD55 FAM221A CXCL2 MYH2 CXCL8 TERT TUBA1C TP53 ENOPH1 CXCL9 PTGDR FGF19 HCRTR1 GRSF1 ILK TCL1A LRRFIP2 ACOX2 CDS1 MMP1 GPR15 CPT2 KRT6A SERPINE1 TRIP13 LRTM1 LPGAT1 ULK3 TACSTD2 MCM4 DENND5B PCSK1 EPHA6 TGFB1 PUS7 PLAAT3 CEBPB TDRD6 CCL5 FUCA1 MVD R3HDML BCL6 PGR RPS6KB1 CDK1 CCL24 DAPK1 SLC38A9 NPR3 LRPAP1 SPP1 KIF15 IMPA2 LAYN GPR15LG S100A14 PEX3 ITGB1 ATG4B PTEN PRICKLE1 CS MINPP1
Column: mmc2.xlsx-Table_S2-Unnamed_4

Paper: PMC8686027
